Paper: PMC12470080
Gene lists read by software from the paper's tables and supplementary files (Rummagene). Names were converted to human gene symbols, whatever the organism studied; row order is not kept.

Column: genes-16-01063.nxml-Table_3-Gene
Genes (9): POLR1B POLR1D POLR1E POLR1H POLR2F POLR2H POLR2K POLR2L RRN3

Column: genes-16-01063.nxml-Table_4-Gene
Genes (7): ASB7 BRCA1 CIT LMBR1L NOLC1 PARP1 RRN3
